Paper: PMC8149823
Source: Rummagene, which extracts columns of genes from supplementary tables. Genes are given as human symbols even where the study used another organism, and not in the table's order.

Column: 41419_2021_3822_MOESM12_ESM.xlsx-Sheet1-Table_S4_Primers_used_for_RT-qPCR
Caption: against three housekeeping genes (GAPDH, HPRT1, TBP). The primers used are listed in Table **S4**  Table S4
Genes (6): BMF, BUB1B, FOXM1, GAPDH, HPRT1, TBP
